Paper: PMC3863995
Gene lists read by software from the paper's tables and supplementary files (Rummagene). Names were converted to human gene symbols, whatever the organism studied; row order is not kept.

Column: v1.xml-Table_2-Gene
Genes (15): GRIN2D, OTX2, FOXP1, LHX8, EMX2, ETV1, PAX6, NKX2-1, SEMA6A, PLPP4, NR2F2, LHX9, DLX1, ITPRIPL1, DLX6

Column: v1.xml-Table_3-Unnamed_2
Genes (9): DLX6, ETV1, PAX6, GRIN2D, DLX1, LHX9, PLPP4, LHX8, NKX2-1

Column: v1.xml-Table_3-ED4; v1.xml-Table_3-ED6; v1.xml-Table_3-ED8; v1.xml-Table_3-ED10; v1.xml-Table_3-ED12
Genes (13): LHX8, FOXP1, DLX1, EMX2, ITPRIPL1, PLPP4, GRIN2D, PAX6, ETV1, LHX9, SEMA6A, NKX2-1, DLX6

Column: v1.xml-Table_3-P1
Genes (6): PAX6, PLPP4, EMX2, LHX8, NKX2-1, FOXP1
